Paper: PMC10620607
Source: Rummagene, which extracts columns of genes from supplementary tables. Genes are given as human symbols even where the study used another organism, and not in the table's order.

Column: JEM_20231035_TableS7.xlsx-Table_S7a__ICGS2_clusters-C1; JEM_20231035_TableS7.xlsx-Table_S7b__ICGS2_Markers-Cell_Cluster_Annotation
Genes (8): C12orf57, C2, C3, C4A, C5, C6, C7, C9
